Paper: PMC8549349
Gene lists read by software from the paper's tables and supplementary files (Rummagene). Names were converted to human gene symbols, whatever the organism studied; row order is not kept.

Column: 13046_2021_2146_MOESM2_ESM.xlsx-TABLE_1-TABLE_S1_Primer_sequences_for_qRT-PCR
Caption: was calculated based on the 2-ΔCt method. The primer sequences are listed in Table **S1**  Additional file 2: Table S1. Primer sequences for qRT-PCR
Genes (19): ACTB, ITGA10, ITGA2, ITGA3, ITGA6, ITGA9, ITGB3, ITGB8, SLC39A1, SLC39A10, SLC39A11, SLC39A12, SLC39A13, SLC39A14, SLC39A5, SLC39A6, SLC39A7, SLC39A8, SLC39A9
